Paper: PMC11103575
Gene lists read by software from the paper's tables and supplementary files (Rummagene). Names were converted to human gene symbols, whatever the organism studied; row order is not kept.

Column: mmc3.xlsx-S2D-Unnamed_1
Genes (528): AAK1, ABHD18, ABRAXAS1, ACBD7, ACER3, ACOT11, ACOT9, ACOX1, ADAM19, ADGRE2, AEBP2, AGMAT, AGO3, AHI1, AHR, AJUBA, AK7, ALDH2, ALG13, AMD1, ANAPC16, ANGPT2, AP1S3, AP3S2, AP5B1, APOBEC3C, APOBEC3F, APOL1, APOL6, ARHGAP26, ARIH1, ARL10, ARL17A, ARPIN, ARSA, ARSD, AS3MT, ASB16, ATM, ATXN3, BMAL2, BPNT1, BRI3BP, BTD, C10orf53, C11orf58, C15orf40, C17orf75, C6orf132, CA13, CA5B, CAP1, CASP10, CASP8, CC2D1B, CCDC125, CCDC194, CCL15, CCL28, CCNYL1, CDC42, CDKL1, CEACAM5, CEBPZOS, CENPC, CENPI, CEP104, CEP57L1, CEP78, CERT1, CFAP418, CFLAR, CGAS, CHAF1B, CHST12, CHST6, CIMIP5, CLMN, CLPX, COG8, COX15, COX18, CPT1A, CRCP, CRYZL1, CTSB, CTSS, CYCS, CYP20A1, CYP4F3, DAPK2, DCAF16, DCAKD, DCPS, DDOST, DENND2C, DENND6A, DESI1, DFFA, DHFR, DHODH, DLK2, DMAC2L, DMRTC1, DMRTC1B, DNAAF10, DNAJC24, DNAL1, DPY19L4, DUSP18, ECT2L, EEF2K, EFCAB11, EIF2AK2, EIF2S3, EIF3M, ELAPOR1, EMP2, ENAH, ENTPD5, ERCC8, EXOSC6, F11R, FAABTP, FAM20B, FAM227A, FAM9A, FARSB, FBXL18, FBXL20, FBXO48, FCF1, FCN1, FGL2, FHAD1, FHDC1, FITM2, FLRT2, FOXK1, FRMD3, FRMD8, FUT2, FYTTD1, GABPB2, GABRA2, GARIN1A, GATC, GATD1, GBP4, GBP6, GCNT3, GDPD1, GDPGP1, GFOD2, GFPT1, GK5, GM2A, GMPS, GNAI3, GNB4, GNE, GNL3L, GNPNAT1, GPR157, GPRC5A, GRK3, GSR, GTF2H2C, GTF2H3, H2AZ2, H6PD, HAPSTR1, HAUS3, HEATR3, HEMK1, HFE, HILPDA, HIVEP1, HLA-DOA, HLA-E, HLA-F, HOMER2, HOOK3, HPSE, HSPA4L, HYCC2, ICMT, IDH3A, IFNAR1, IFNAR2, IFT22, IGSF6, IKZF3, ING5, INIP, INPP5B, INTS6, KATNBL1, KCNE3, KCNJ15, KCNK6, KDM6B, KIAA1143, KIAA1958, KICS2, KIF1C, KLHL11, KLHL27, KLHL6, KNOP1, KYNU, L2HGDH, LAMP2, LANCL1, LHFPL5, LILRB3, LIMA1, LIMD1, LLPH, LNPK, LOC122539214, LONP2, LRRC57, LSAMP, LYRM2, LYRM7, LZIC, MACC1, MAFF, MAGT1, MAPK13, MAPKAPK5, MAVS, MCPH1, MCUR1, MDM2, MDM4, MED18, METTL16, METTL2A, METTL2B, MICOS10, MINDY1, MOB3A, MOCOS, MORN3, MPHOSPH8, MPLKIP, MPV17L, MRE11, MREG, MRI1, MRPL30, MRPL42, MRPS16, MRPS21, MTCL2, MTDH, MTHFR, MUC16, MUC20, MUC21, N4BP2L2, NBPF1, NBPF10, NBPF14, NBPF15, NBPF20, NBPF8, NBPF9, NCBP3, NDUFS1, NDUFV3, NEK9, NEU1, NFAM1, NIBAN1, NKAP, NMNAT1, NOM1, NOP14, NPIPB13, NPIPB5, NPLOC4, NR4A3, NUP155, NUP43, NUPR1, OPA3, ORC2, ORC4, PAICS, PAK4, PANK2, PARD6G, PCBD2, PCYT1A, PDE11A, PDE12, PDF, PDP2, PEDS1, PEX13, PEX26, PGAM5, PGPEP1, PHACTR4, PHAX, PHC3, PIGBOS1, PLCXD1, PLCXD3, PLEKHA2, PLEKHB2, PLEKHG2, PLEKHM1, POLH, POLR1A, POLR2D, POLR2J2, POLR2J3, PPIL6, PPM1K, PRKAR2A, PRORP, PROSER3, PRPF4, PRRG4, PSD4, PSMB2, PSMD12, PUS7L, PXMP4, RAB2B, RABL2B, RAD1, RAD51D, RARS2, RBBP4, RBBP9, RBM43, RBM8A, RBMS1, RBSN, RCAN3, RFFL, RHOA, RINL, RNASEH1, RNF115, RNF213, RNFT2, RPL14, RPL15, RPL37A, RPL7L1, RPP14, RPS19, RSBN1L, RSPH3, SACK1F, SAMD15, SCIMP, SCO1, SDE2, SDHAF4, SEC14L3, SF3B3, SFT2D2, SFXN2, SGPP2, SGTB, SH3BP2, SHPK, SIGLEC11, SIN3B, SLC12A5, SLC12A6, SLC25A16, SLC25A29, SLC25A3, SLC25A33, SLC26A2, SLC31A1, SLC35A3, SLC35E1, SLC35E2B, SLC35E3, SLC35F5, SLC4A8, SLC60A2, SLC9A7, SLFN12L, SMIM14, SMIM31, SNAP23, SNRNP35, SNRPD1, SNRPD3, SOAT1, SOD2, SPAG9, SPN, SPPL2A, SPRING1, SPRYD7, SPTBN2, SRD5A3, SSR3, SSU72, STEAP4, STEEP1, STK4, STMND1, SUGT1, SYAP1, SYNJ2BP, SYNRG, TADA2A, TAF13, TBC1D15, TDRD1, TEP1, TFDP2, TGFBR3L, THOC5, TIAL1, TIMM23B, TIMM50, TIPE1, TLCD2, TMC5, TMED4, TMEM106A, TMEM120B, TMEM127, TMEM14B, TMEM154, TMEM170A, TMEM192, TMEM231, TMEM44, TMEM59, TMEM98, TMOD3, TMPO, TMT1A, TNFSF10, TOP3A, TOR1AIP2, TRAF3IP2, TRAF6, TRIM38, TRIM52, TRIM56, TRMT2B, TRMT9B, TRPM7, TRUB2, TUT4, TXNDC15, TYRO3, UBA2, UBA5, UBOX5, UBXN2A, UBXN7, UGGT1, UPK3BL1, UTS2R, UVSSA, VHL, VMAC, VPS41, VPS4A, VWA2, WDR31, WDR73, WIPF2, XIAP, XPNPEP3, YIPF4, ZBTB25, ZDHHC20, ZFP82, ZNF101, ZNF141, ZNF264, ZNF268, ZNF320, ZNF329, ZNF347, ZNF383, ZNF397, ZNF426, ZNF431, ZNF432, ZNF440, ZNF486, ZNF500, ZNF514, ZNF552, ZNF555, ZNF559, ZNF570, ZNF587, ZNF587B, ZNF609, ZNF611, ZNF621, ZNF652, ZNF69, ZNF70, ZNF708, ZNF713, ZNF714, ZNF726, ZNF765, ZNF789, ZNF791, ZNF8, ZNF841, ZNF844, ZNF846, ZNF850, ZSCAN30, ZSWIM1, ZYG11B

Column: mmc3.xlsx-S2E-Unnamed_1
Genes (12): AHR, APOL6, FCN1, GBP4, MAB21L3, MACC1, NBPF12, PARP15, PHACTR4, SLC12A6, SMIM14, ZNF555

Column: mmc3.xlsx-S2F-Unnamed_1
Genes (652): AAK1, ABHD18, ABRAXAS1, ACBD4, ACBD7, ACER3, ACOT11, ACOT9, ACOX1, ACTR3C, ADAM19, ADAT1, ADGRE2, AGMAT, AGO3, AHI1, AHR, AJUBA, ALDH2, AMD1, ANAPC16, ANKEF1, ANKRD16, ANKRD9, AP1S3, AP3S2, AP4S1, AP5B1, APOBEC3C, APOBEC3D, APOBEC3F, APOL1, APOL6, APOOL, AQP7B, ARHGAP26, ARID1B, ARL10, ARL17A, ARPIN, ARSA, ARSD, ASB16, ATF7IP, ATG14, ATM, ATXN2, ATXN3, BCDIN3D, BCL2L15, BICDL2, BMAL2, BMPR1A, BPNT1, BRAF, BRI3BP, BTD, C11orf58, C15orf40, C17orf75, C1orf50, C6orf132, CA5B, CAND1, CAP1, CARF, CASP10, CBFA2T2, CBX5, CC2D1B, CCDC122, CCDC125, CCDC194, CCDC30, CCL28, CCNYL1, CCR5, CDC42, CEACAM5, CEBPZOS, CENPC, CENPI, CENPN, CEP104, CEP57L1, CEP78, CEP89, CERT1, CFAP107, CFAP418, CFLAR, CGAS, CHST12, CHST6, CIITA, CIMIP5, CLMN, CLN3, CLPB, CLPX, CLXN, COG8, COX18, CPM, CPT1A, CRCP, CSF2RA, CTSB, CTSS, CWF19L1, CX3CL1, CYB561A3, CYCS, CYP20A1, CYP4F3, DCAF16, DCAKD, DCPS, DDHD2, DDOST, DDTL, DDX52, DENND6A, DESI1, DFFA, DHFR, DIS3L2, DMAC2L, DNAJC22, DNAJC24, DNAL1, DNPEP, DPY19L4, DTWD2, DUSP18, DUSP19, ECT2L, EEF2K, EFCAB10, EFCAB11, EFHC1, EIF2AK2, EIF2S3, EIF3M, ELAPOR1, EMC1, EMP2, ENSA, EPN1, ERCC6L2, EXOSC6, F11R, FAABTP, FAM20B, FAM227A, FASTKD2, FBXL18, FBXL20, FBXW8, FCAR, FCF1, FCN1, FGD2, FHDC1, FITM2, FKBP5, FLT3LG, FOXK1, FOXRED2, FUT2, FYTTD1, GABPB2, GALNT10, GARIN1A, GAS2L3, GATC, GATD1, GBP4, GBP6, GCNT3, GDPD1, GFOD2, GGA2, GGCX, GINM1, GINS4, GK5, GLUL, GM2A, GMEB1, GMPS, GNAI3, GNB4, GNE, GNL3L, GNPNAT1, GOLGA3, GPN2, GPR157, GRK3, GRSF1, GSR, GTF2H2C, GTF2H3, GTF2IRD2B, H2AZ2, H6PD, HAPSTR1, HARBI1, HAUS2, HAUS3, HEATR3, HEATR5A, HELLS, HFE, HILPDA, HINT1, HIVEP1, HLA-DOA, HM13, HOMER2, HOOK3, HPSE, HSPA4L, HYCC2, ICE2, ICMT, IFNAR1, IFNAR2, IGSF6, IKZF3, IL17RA, IL21R, ING5, INIP, INPP5B, IRAK1BP1, ITPRIPL2, JHY, JRK, KAT6B, KATNBL1, KCNE3, KCNJ15, KIAA0930, KIAA1143, KICS2, KIF1C, KIF3A, KLHL11, KLHL27, KLHL6, KNL1, KNOP1, KRABD2, KRR1, L2HGDH, LHFPL5, LIMA1, LIMD1, LLPH, LOC122539214, LONP2, LPP, LRCH3, LRIG2, LRPAP1, LRRC37A, LRRC57, LYN, LYRM2, LYRM7, LYST, LZIC, MACC1, MAGT1, MAN2B2, MAPK13, MAVS, MCM8, MCPH1, MDM2, MDM4, MEAF6, MED18, MED28, METTL16, METTL2A, METTL2B, METTL6, MFSD11, MICOS10, MILR1, MINDY1, MOCOS, MORN3, MPLKIP, MPV17L, MRE11, MREG, MRI1, MRNIP, MRPL30, MRPL42, MRPS16, MRPS21, MTCL2, MTDH, MTHFR, MTNR1A, MTPAP, MUC20, MYO1C, N4BP2L2, NBPF1, NBPF10, NBPF11, NBPF12, NBPF14, NBPF19, NBPF20, NBPF9, NCBP1, NCMAP, NDUFC2, NDUFS1, NDUFV3, NFAM1, NIBAN1, NICN1, NKAP, NMNAT1, NOL9, NOM1, NOP14, NPFFR1, NPIPB13, NPIPB5, NPLOC4, NSUN3, NUGGC, NUP155, NUP43, OAS3, OPA3, ORAI2, ORC2, P2RY6, PAICS, PANK2, PARD6G, PATJ, PBLD, PDE12, PDP2, PEDS1, PEX13, PEX26, PFAS, PGAM5, PGPEP1, PHACTR4, PHAX, PHC3, PIGM, PIGX, PLBD2, PLEKHA2, PLXDC2, POLD4, POLH, POLR1A, POLR1E, POLR2D, POLR2J3, PPIL6, PPM1K, PRIM1, PRKAR2A, PRORP, PROSER3, PRXL2A, PSD4, PSMB2, PSMD12, PSMF1, PUS7L, PXMP4, QPCTL, RAB11FIP4, RAB21, RAB2B, RAD1, RBBP4, RBBP9, RBM23, RBM3, RBM43, RBM8A, RBSN, RCAN3, RIF1, RINL, RNASEH1, RNF115, RNF125, RNF213, RNF24, RNFT2, RPAP2, RPL14, RPL27A, RPL37, RPL37A, RPL7L1, RPP14, RPS19, RPS27L, RPS29, RSBN1L, RSKR, RSL1D1, RSPH3, SACK1F, SAMD15, SAMHD1, SCAI, SCIMP, SCIN, SCO1, SDE2, SDHAF4, SERBP1, SERF1A, SERF1B, SETD7, SFT2D2, SFXN2, SGPP2, SGTB, SH3BP2, SIK2, SIRAL2, SKP1, SLC12A6, SLC16A7, SLC25A15, SLC25A16, SLC25A29, SLC25A3, SLC26A2, SLC31A1, SLC33A1, SLC35A3, SLC35E1, SLC35E2B, SLC35E3, SLC35E4, SLC35F5, SLC43A2, SLC60A2, SLC68A1, SLC8B1, SLC9A7, SLFN12L, SLFN13, SMIM14, SMIM31, SMYD4, SNAP23, SNRPD1, SNRPD3, SNTB2, SOAT1, SOD2, SP110, SPAG9, SPATS2L, SPDYE10, SPECC1, SPG21, SPN, SPPL2A, SPRING1, SPRYD7, SPTBN2, SRD5A3, SRSF3, SSR3, SSU72, ST3GAL2, STEAP4, STEEP1, STK4, STYXL1, SUGT1, SYAP1, SYMPK, SYNJ2BP, SYNRG, TADA2A, TAF13, TAF8, TBC1D15, TCF25, TDRD1, TEP1, TFDP2, TGOLN2, THOC5, TIAL1, TIMM23B, TIMM50, TIPE1, TIRAP, TLCD2, TMC5, TMED4, TMEM106A, TMEM120B, TMEM127, TMEM14B, TMEM154, TMEM170A, TMEM192, TMEM231, TMEM59, TMOD3, TMPO, TMPRSS4, TMT1A, TNFAIP8, TNFRSF9, TNFSF10, TNRC18, TOP3A, TOR1AIP2, TPST2, TRAF3IP2, TRAF6, TRAPPC5, TRIM38, TRIM52, TRIM56, TRIM65, TRIM66, TRMT2B, TRMT9B, TRPM7, TRUB2, TSPAN14, TSPAN3, TTC39B, TVP23C, TXNDC15, UBA2, UBA5, UBOX5, UBXN2A, UBXN7, UGGT1, UPK3BL1, UVSSA, VHL, VMAC, VPS29, VPS41, VPS4A, VPS53, VWA2, WDR12, WDR31, WDR73, WIPF2, WSB1, XIAP, XPNPEP3, XPOT, YAF2, YIF1B, YIPF4, ZBTB25, ZC3H12D, ZC3H8, ZCCHC8, ZDHHC20, ZFP30, ZFYVE16, ZNF101, ZNF121, ZNF141, ZNF142, ZNF154, ZNF234, ZNF26, ZNF264, ZNF283, ZNF3, ZNF320, ZNF329, ZNF383, ZNF394, ZNF397, ZNF414, ZNF417, ZNF426, ZNF429, ZNF43, ZNF431, ZNF432, ZNF440, ZNF445, ZNF486, ZNF500, ZNF506, ZNF552, ZNF555, ZNF557, ZNF562, ZNF570, ZNF587, ZNF587B, ZNF621, ZNF623, ZNF625, ZNF626, ZNF652, ZNF669, ZNF69, ZNF7, ZNF70, ZNF708, ZNF713, ZNF714, ZNF726, ZNF737, ZNF749, ZNF785, ZNF789, ZNF790, ZNF791, ZNF793, ZNF8, ZNF829, ZNF836, ZNF841, ZNF844, ZNF846, ZNF891, ZP3, ZSWIM1, ZYG11B
